Source: Rummagene, which extracts columns of genes from supplementary tables. Genes are given as human symbols even where the study used another organism, and not in the table's order.

Genes (5): ABCA4, PROM1, CNGB3, ELOVL4, CRB1
Column: BMRI2015-940864.pdf-2-Gene

Paper: PMC4398921
